Gene lists read by software from the paper's tables and supplementary files (Rummagene). Names were converted to human gene symbols, whatever the organism studied; row order is not kept.

Genes (5): B2M, CCL11, TIMP2, GHRH, GDF11
Column: v1.xml-Table_1-Blood-borne_protein

Paper: PMC6335155
